Paper: PMC3083340
Gene lists read by software from the paper's tables and supplementary files (Rummagene). Names were converted to human gene symbols, whatever the organism studied; row order is not kept.

Column: 1477-7827-9-42-S3.XLS-3B-Unnamed_3
Caption: term enrichment analysis for each TFS group was carried out using DAVID data sets [**3**]  Additional file 3Table S3: Enrichment analysis of GO terms (A) and motifs (B)  Click here for file
Genes (26): E4F1 FOXF2 FOXJ1 LEF1 GATA1 ZHX2 MAZ MEF2A JUN PGR GATA3 SOAT1 PAX4 IRF7 HOXA4 GCM1 ZEB1 POU1F1 STAT5B RFX1 MYOD1 TLX2 E2F1 TCF3 FOXA1 MYCN
